Source: Rummagene, which extracts columns of genes from supplementary tables. Genes are given as human symbols even where the study used another organism, and not in the table's order.

Genes (7): ERBB2, RET, ALK, KRAS, ROS1, MET, EGFR
Column: 12672_2025_Article_3621.nxml-Table_1-Category

Paper: PMC12484510
